Source: Rummagene, which extracts columns of genes from supplementary tables. Genes are given as human symbols even where the study used another organism, and not in the table's order.

Genes (7): BAG6, C6orf47, CLIC1, GPANK1, MSH5, PRB3, WHR1
Column: 41598_2025_Article_28236.nxml-Table_1-Group

Paper: PMC12722773
